Paper: PMC6727248
Source: Rummagene, which extracts columns of genes from supplementary tables. Genes are given as human symbols even where the study used another organism, and not in the table's order.

Column: main.nxml--Gene
Caption: and found that none were downregulated by at least 2-fold (or 50%) by miR-195 (**Table 1**)  Expression of Tubulin Isotypes in miR-195-Transfected Cells Relative to Control CellsTUBB∗TUBA1A∗TUBB4B∗TUBA3D∗TUBB4QTUBG2TUBG1TUBD1TUBA3ETUBA1BTUBA1CTUBA4TUBB1TUBB3TUBB8TUBA8TUBB6TUBB4TUBA3CTUBE1TUBB2BTUBA4ATUBB2A
Genes (21): TUBA1A TUBA1B TUBA1C TUBA3C TUBA3D TUBA3E TUBA4A TUBA4B TUBA8 TUBB TUBB1 TUBB2A TUBB2B TUBB3 TUBB4B TUBB6 TUBB8 TUBD1 TUBE1 TUBG1 TUBG2
